Paper: PMC3722850
Gene lists read by software from the paper's tables and supplementary files (Rummagene). Names were converted to human gene symbols, whatever the organism studied; row order is not kept.

Column: BMRI2013-438243.nxml--Antibody
Caption: 2, and the expression of immunological phenotypes of ASCs and UC-MSCs is listed in **Table 1**  Comparison of expression of surface markers of ASCs and UC-MSCsCD13CD44CD90CD105CD14CD34
Genes (5): THY1, CD34, CD44, ANPEP, CD14
